Source: Rummagene, which extracts columns of genes from supplementary tables. Genes are given as human symbols even where the study used another organism, and not in the table's order.

Genes (63): NR2F1, FOXD1, FEV, TBP, ELF5, NR3C1, CEBPA, SPI1, ZNF354C, FOXI1, STAT1, SP1, HINFP, NHLH1, EBF1, NKX3-1, SPIB, ZEB1, TEAD1, FOXF2, E2F1, PBX1, NFYA, NFIL3, RUNX1, ESR2, REL, FOXO3, JUN, PPARG, REST, HNF1B, USF1, MEF2A, SRY, IRF2, GABPA, HNF4A, IRF1, HOXA5, INSM1, ELK1, TP53, CREB1, RELA, ELK4, ESR1, CTCF, HNF1A, YY1, NR4A2, RREB1, FOXA1, SOX9, NFATC2, SRF, TBXT, MAX, NFE2L2, PLAG1, HLF, ARID3A, NFKB1
Column: pgen.1006137.s011.xlsx-TFBSenrichment_Thistle2-TF
Caption: prioritizes TFs by their binding site enrichment score and differential expression profile in HD (**S5 Table**)  Transcription factor binding site ranking.(XLSX)  Click here for additional data file

Genes (23): CAB39L, PCOLCE, STEAP1, SLC2A12, GPX8, FREM1, ITPRIPL1, ACE, COL4A4, MFRP, KCNE2, SCARA5, COL8A1, CLIC6, SEMA3B, TCN2, KRT18, ABCA4, NUCB1, DRC7, LTBP3, LTBP2, SPINT2
Column: pgen.1006137.s012.xlsx-PIN-Blue_CRs
Caption: computational methods and considered only interactions between proteins that are expressed in the caudate (**S6 Table**)  Causal regulator protein interaction network.(XLSX)  Click here for additional data file

Genes (331): PRKAG2, ACOX1, FLII, ATP6V1A, COL24A1, BDKRB2, COL27A1, PRKAA2, IQCB1, COL7A1, COL4A6, STK26, RAC1, BBS2, YWHAG, MAPK14, FN1, GNAO1, PRKCA, MMP13, TCHP, TGFB1, COL8A2, ACTG2, CTNNB1, ITGA4, ITIH1, RTCB, METTL1, LAMB3, UBQLN4, E2F4, KLC4, HSPA5, TRIP12, FBLN2, HRAS, ACADVL, BBS7, CTPS2, GNAS, GPATCH11, RAF1, PRKCE, COL14A1, TUBGCP4, IFIT2, BMP1, TLL1, PPM1B, KCNH2, COL1A2, ACE2, DCN, PABPC3, KPNA2, HNF4A, CNGB1, BBS1, ZEB1, TRNAU1AP, PRKAG1, EGFR, TNFRSF1B, KCNIP1, YWHAZ, SUMO4, POT1, NUP88, USF2, CCNG1, RPS6KA3, TCN1, TSG101, CDK1, KRT8, COL6A5, C1QBP, COL9A1, KRT9, KRT5, STK11, ABL1, ITGA1, SET, ITGA2, YTHDC1, CAMK2A, MMP9, CAND1, PLG, ACTN4, PTGS2, FBLN5, OSM, ALB, NIPSNAP1, COL4A5, SUMO3, ALK, PKP2, VCAM1, MMP15, STRADB, HIVEP1, LAMA3, COL11A2, XPO1, KCNQ1, CACNA1A, MMP3, CTSB, RPL14, ACTG1, YWHAH, ADCY5, KCNMA1, PKP3, RTRAF, ATF2, GORASP2, SQSTM1, COL1A1, COL5A1, TGFB3, NIPSNAP2, MATN2, ANP32B, CASP8, NRP1, SMARCD1, DNAJB6, PRKDC, CCDC85B, AGTR2, SEC16B, COL6A3, RHPN2, GRN, GNAI1, RBL1, KRTAP4-12, DRD4, TRO, COL5A2, MMP7, HABP2, YWHAQ, COL11A1, CLEC3B, SLC2A4, SEC16A, MMP12, USF1, MMP2, HSPA1A, RFC2, COL6A1, VCL, SFN, HSP90AA1, COMT, YWHAE, ESR1, PTGS1, COL3A1, CCNI, GRB2, KRT72, SEMA3A, USH2A, HBEGF, ANTXR2, P3H1, TLL2, TXNDC11, PAK6, PIPOX, EP300, SERPINH1, PRSS2, CBL, COL4A3, SUMO1, AGT, PDGFB, CASP3, PRKAA1, SAA1, KCNIP4, ITIH3, COL12A1, TUBG1, POLR2E, COL5A3, CDC5L, FURIN, PAN2, SVIL, MMP1, COL6A6, COL17A1, PRKAB1, KRT1, MMP8, MYC, KCNIP2, STRADA, PPM1A, PRPF40A, CNOT1, CDH1, UBC, HIP1, ECT2, GIT2, HNRNPR, FGA, TRADD, MLH1, ATP6AP2, ITGB1, SERPINE1, CD93, NME7, BCKDK, COL9A2, COL2A1, DSP, COL16A1, NOS2, SUMO2, HNRNPA1, HGFAC, ITIH2, NCAM1, PPIB, DEDD, CBS, CRAT, TGFB2, PRKAG3, FKBP3, C1QTNF5, NDN, XRCC5, PXN, PELI2, MMP10, PHOSPHO2, ABCA1, MST1, PDE4DIP, WARS1, YWHAB, HGS, ACTB, GTF2I, EFEMP2, EDEM2, IKBKG, ADAMTSL4, PAXIP1, CTNNA1, MCC, PABPC1, EXOC8, TXN2, CRTAP, PIK3R2, GNAZ, KCNE3, CASP7, SHC1, HNRNPU, MMP11, COL6A2, KCNIP3, DRD3, PRKAB2, LAMC2, KRT15, COL4A2, ABCA2, STK24, USP32, PABPC4, REN, FRAT1, RCHY1, ARRDC2, SPINT1, ITGB5, COL9A3, CEP70, TGFBI, BBS4, GNB2, RAD23B, DRD2, PIWIL1, STAT3, HSPA9, CASP6, TGM2, PNN, APP, STK25, KLK6, RPS3A, LMNA, STK3, ACACB, MMP19, GNAI3, HEATR6, NRP2, MMP14, ORC5, HSPD1, LDOC1, PIAS4, DDX1, GNAI2, XPNPEP1, HSPA4, PDGFA, ELANE, SERPINE2, KLHL12, PKD1
Column: pgen.1006137.s012.xlsx-PIN-Protein_Interaction_Partners

Paper: PMC4938493
